Paper: PMC9403842
Gene lists read by software from the paper's tables and supplementary files (Rummagene). Names were converted to human gene symbols, whatever the organism studied; row order is not kept.

Column: Table_3.XLSX-HH_vs_SH_DEGs-Symbol
Caption: total for the HH vs SH, HH vs NH, and SH vs NH comparisons (**Supplementary Table 3**)  DEGs of HH-SH, HH-NH and SH-NH comparisons  Click here for additional data file
Genes (109): SNAP91, SLC2A5, PRDM6, ASF1B, ORC6, PARD6A, CXCL14, KCNK3, LMCD1, SLIT2, ZNF385B, MDFI, ZNF404, NPM3, NRCAM, RASL11B, ATXN7L3B, CDH10, SERTAD4, MYL10, METTL5, RIN1, RELL2, ELMOD1, ACTC1, CASQ2, GRIA1, RCOR2, SPMIP4, GPRIN1, ABCG8, RNF115, ANKRD1, XDH, S100A9, ICAM2, COXFA4L2, DCUN1D2, HSPA6, OLFM1, GABRA1, TM7SF2, SLC24A5, CDKL4, KCNMB1, SCN2A, GRIK4, ANKRD61, PKHD1, INTS6, ZNF365, HBEGF, CDHR3, MRPS2, ADORA2A, THPO, ACHE, KBTBD8, CREBZF, PLAG1, NOD2, TNFSF18, TASL, RSPO3, BMAL2, CISH, RRAD, ARID5B, ANKRD2, PABPC1L, PGF, CES2, CSRP3, H2BC5, DLK2, MYLK3, ADGRF1, FOXP2, ZNF831, EPHA7, TECRL, POU2F2, SYT17, SMIM30, CCL11, KRT23, HCN1, NXPH2, SYN1, MYOM3, CEP57L1, TMEM234, KCNIP1, YAF2, USH2A, ATP6V0A4, CRACR2A, MPPED2, PM20D2, DEGS2, SLC22A3, CRTAC1, PPA2, PTX3, MYBPH, PLCH1, SNTG2, GPX2, OCIAD2

Column: Table_3.XLSX-HH_vs_NH_DEGs-Symbol
Caption: total for the HH vs SH, HH vs NH, and SH vs NH comparisons (**Supplementary Table 3**)  DEGs of HH-SH, HH-NH and SH-NH comparisons  Click here for additional data file
Genes (124): CISH, RUNX1, TBX20, AP3M2, CCDC158, ZNF135, ZNF385C, ZNF385B, DLK1, SLC7A8, KIRREL3, DYDC2, SLC1A1, ATP6V1C2, NRCAM, GRIN3B, NUDT7, SLC3A2, SNTG2, ARHGAP36, DYNLRB2, CROCC, ZNF514, ZFR2, WSCD2, AQP4, SETMAR, GLUL, BMAL2, NKAPL, EXTL1, HDHD3, ZNF772, PARD6A, NIBAN3, CHAC1, TMEM54, ABCA4, SLA2, LRRC9, GPR157, SMAGP, CIB2, FSTL4, MMP9, SPTA1, SEMA3A, NSG1, ARMC2, GRIK4, NALF2, C4orf54, CATSPER4, CPLANE2, TIGD4, SLC60A1, ALOX5AP, NT5DC3, SULF2, TMEM171, CCDC146, NAV2, CDHR1, OXNAD1, PTPN18, AOAH, ADGRV1, SCN3B, ABCD2, NELL2, PKHD1, TRH, ROM1, MX2, H1-2, PRR32, BACH2, ENKD1, NXPE4, SACK1G, ITGB6, ADAMTS19, CDCA7, SYNJ2, ENAH, MAP6, CRYM, CCDC197, LDLR, FLRT1, SLC11A1, ASPA, ADORA2A, ABCC8, ABCA13, FAM111B, TVP23A, ATP6V0A4, PLIN2, PSRC1, CAMKMT, TRAT1, IFI6, CES2, SGK2, PSPH, MYH8, CHRNG, CDHR3, CCDC157, HSD17B6, PM20D2, SLC24A2, KLHDC9, CCT6B, C1RL, KMT5C, GFRA2, GPX2, SERTAD4, TWIST2, CAMTA1, FOSL2, DHRS13

Column: Table_3.XLSX-SH_vs_NH_DEGs-Symbol
Caption: total for the HH vs SH, HH vs NH, and SH vs NH comparisons (**Supplementary Table 3**)  DEGs of HH-SH, HH-NH and SH-NH comparisons  Click here for additional data file
Genes (118): HDHD3, NUDT7, CHAC1, CCNF, KCNK3, KBTBD13, CACNA2D2, EXTL1, POLR2K, ALOX5AP, ENKD1, SLC45A3, SACK1G, POLN, ELMO3, ADAM20, ZFR2, USH2A, ANKRD61, CA5A, NTSR2, DNAJC27, ASF1B, OTOA, CCDC157, AQP4, EPHX2, FCER1G, ADGRE3, CCDC197, TIGD4, ASPHD2, TIPE2, NUTM1, CAMKMT, RSPO3, ACVR1C, ALDH3A1, SLC7A8, PABPC1L, AK7, ABCA4, PYROXD2, BICD1, FIGN, CYP2S1, CCDC191, NR6A1, XDH, VIPR2, RHOU, ANGPTL6, UQCC6, IFI6, OAS1, NXPE4, IFITM10, ASPA, NTMT2, GALNT15, NR4A1, PLAG1, ORC6, ACTC1, MYL10, SAMSN1, DLK2, CLEC4G, NLRP12, MMP9, BMPR1B, COL6A5, SLX4IP, RAB40B, PTRH1, AFF2, CRHR2, IL13RA2, DLK1, FAM111B, C1RL, AP1AR, HCN2, PTPN18, ACKR4, CES2, ABCC8, USP43, FHAD1, TMEM167A, OCIAD2, PRKG2, DRD1, CATSPER4, RSAD2, ZNF385C, TFRC, TRAT1, SPSB2, TLR9, NOD2, CSRNP1, CBLN4, SYT17, SLC1A2, SULF2, SYNJ2, ARHGAP36, SLC22A1, TNFSF8, SNAP91, CSRNP3, STOX2, CASQ2, SMIM30, SLC24A2, BDH1, ICAM2
